Gene lists read by software from the paper's tables and supplementary files (Rummagene). Names were converted to human gene symbols, whatever the organism studied; row order is not kept.

Genes (15): CACNA1I CUL3 DOT1L DPYD DUS2 FAM53C FCGR2A IRF5 LETM2 PLCL1 PRR12 PTGIS STAT4 STOX1 ZNF536
Column: v1.xml-Table_2-Unnamed_3

Paper: PMC13630456
